Paper: PMC11768472
Source: Rummagene, which extracts columns of genes from supplementary tables. Genes are given as human symbols even where the study used another organism, and not in the table's order.

Column: viruses-17-00026.nxml-Table_1-Marker
Genes (6): CCR7, CD44, CD69, CD8A, IL2, TRAF3
